Source: Rummagene, which extracts columns of genes from supplementary tables. Genes are given as human symbols even where the study used another organism, and not in the table's order.

Genes (168): IER2, COL23A1, STARD4, ITGB7, ACAA2, CDKN2D, APOD, VCL, NKIRAS2, TMC6, TAX1BP3, AHNAK, DUSP2, IGSF8, TMEM238, CCR1, EIF4E3, ANXA1, LMO1, ZNF467, GGH, FGD2, FCGR2B, PLP2, TPPP3, SEMA4A, CD300C, CCL15, CD48, PRR7, RASGRP4, DEF6, RARA, TEP1, CYSLTR1, ZBTB32, TAGLN2, S100A4, CLEC4C, BIN1, BACH2, STAT5A, CRLF2, FKBP1B, EHD4, RIN3, HEXB, PLEC, PLPP2, HIVEP2, MCEMP1, CDKN1A, CRIP1, TLE1, SIGMAR1, DDIT4, VAT1, RRAS, CTNNA1, KLRK1, SCARB1, PRKX, AP2A2, WLS, CRIP2, CAPN2, LGALS3, RARG, CD300LG, FCGRT, SMPDL3A, ACER3, GLIPR2, CD300A, IFITM1, CEBPD, MARCKSL1, FGFR1, RYR1, PYHIN1, FCER1G, SLFN12, CX3CR1, ADD3, CCR2, BORCS6, TSPAN17, RACGAP1, MILR1, ZYX, NFKBIZ, NOTCH2, PDLIM1, BCL3, YBX3, PID1, LDLR, RASA4, L1CAM, CSF1R, NFKBIA, MGST3, TNFSF9, TSPO, PNP, PEPD, GCNT2, CCND3, FLNA, STXBP6, SLC31A2, ARHGEF18, COX6B2, ACOT9, MVD, CD14, SIKE1, ICAM1, FRMD8, CD209, ADORA2B, RBPMS, MCUB, TPCN1, EMB, CD200R1, TF, CKS2, NCF2, ENO1, MCL1, MS4A6A, SLFN5, KCNE3, ATIC, CYP4F3, HOPX, DBI, ELMO2, MOB3B, CD7, IL13RA1, RUNX1, VIM, SLK, SELENOP, TLR2, MAP4K1, S100A10, ANXA5, DPYSL2, VSIR, CMTM3, PTPRO, PROS1, KCNN4, EMILIN2, S100A6, LRRFIP2, MYADM, RASGRP2, HPGD, ANXA2, SNX21, CAMKK2, TNIP3, AK8, LYZ
Column: Table2.xlsx-Supp_Fig_7F_Sulczewski_et_al-Unnamed_10

Genes (51): CIITA, IL6ST, ANXA5, PTCD2, GSR, NFKB1, MS4A6A, CSF1R, KLRD1, AKR7L, CFP, DAB2, MICU1, CCR1, MCEMP1, SMPDL3A, IL4I1, CHIA, NME4, KNOP1, IL13RA1, CADM3, RGL1, CD8A, STARD5, S100A4, L1CAM, TMEM176A, LTA4H, MATK, CX3CR1, PLK2, LRRK2, MARVELD1, REM1, SLAMF7, TMEM176B, B4GALT6, MTHFS, CYP7B1, CD200R1, DDIT4, IDH2, SLC52A2, IL16, CYP4F8, HEXB, LY6S, CELF4, CD300A, CYB5R3
Column: Table2.xlsx-Supp_Fig_7F_Sulczewski_et_al-Unnamed_13

Genes (134): MDH2, BTG2, ISG15, ARAP2, HIC1, CYP4F8, DSCAM, ABCB1, KCNIP3, PIM3, BEX4, SASH1, CCRL2, PPP1R14A, LST1, TBC1D4, FFAR2, PTGS2, BCL2A1, EGR1, MAPK14, GPR34, HAUS8, DUSP1, RASGEF1B, PMAIP1, FOSL2, ACP5, NR4A2, MMP12, MALT1, MS4A6A, EGR2, SNX20, SERPINA3, MS4A4A, ST8SIA6, RGS3, PLK3, LRRC25, KLF4, MAN1A1, PNPO, MYO1B, RGS1, SULF2, MARVELD1, THEMIS2, SPINT1, LCP2, HSD17B4, DTX1, MAPKAPK3, S100A4, CHN2, LTB, SIRPB1, ELMO1, SLC25A33, COTL1, TGM2, PTPN22, CSF1R, SAT1, RNF149, FGL2, ADGRL3, AP1S2, MEFV, MCEMP1, TGFBI, ASB2, TRPS1, LIMD2, ATF3, RGS12, SIRPG, AVPI1, UBE2E2, TMEM176A, ASAP1, GGCT, IL1R2, RNASE3, LYSMD2, B4GALT6, GPR141, IL1B, ARL4C, STAP1, NOD1, PLA2G7, SIGLEC10, NLRP3, IGSF6, SH2D1B, ADAP1, ABI3, ANKH, CLEC4A, IFITM1, PGLYRP1, PEAK1, TMEM51, ADGRE1, CD80, KRT80, RTP4, NEURL3, NCF2, BBS9, EGR3, IFI27L2, TMEM176B, CD86, CD83, ABHD12, RAB37, APP, HCK, CD22, LPCAT2, RINL, DAB2IP, GPR35, HAVCR2, RTN1, ISG20, GNGT2, PTGER3, CLEC4C, ACOT7, RGS2, NPL
Column: Table2.xlsx-Supp_Fig_7F_Sulczewski_et_al-Unnamed_16

Genes (171): PCNA, MYO1B, B4GALT6, AVPI1, KNOP1, DAB2IP, DUT, ARHGEF2, PGLYRP2, MED21, CEP63, PLXNC1, VEGFA, MCM3, MARVELD1, BBS9, GGT5, S100A4, ASB2, RTN1, HCK, CD86, MREG, SLC46A3, ST8SIA6, PLK3, TGM2, ABCB1, TMEM51, PRKCB, CLEC4C, IL1R2, EPS8, PXDC1, EGR1, BEX4, CSRP1, MAN1A1, THEMIS2, SERPINA3, CYLD, RGS3, CHST10, RNF149, CD274, SPI1, UBE2E2, CHD3, GSG1, NDEL1, LCP2, PGLYRP1, KCNIP3, ELMO1, LIMD2, SLC12A2, S100A11, NR4A3, REL, PIK3R1, GSTO1, ROGDI, PIM3, SIGLEC10, HMGB2, RASGEF1B, IFI27L2, ARL4C, RGS2, FOSL2, RRAS2, GNGT2, ADAM23, MICAL3, CD80, CD83, FCRL1, ARAP2, CASS4, CEP83, MAP3K14, MDH2, TIPARP, SIRPB1, NEURL3, SULF2, IFRD1, SAT1, CHN2, CTNND2, ADGRL3, ACTR1B, RRM1, AGPAT4, SLC14A1, PTGER3, APP, CHKA, HIC1, CCRL2, ANPEP, PPP1R14A, SNX20, FRMD5, ELK3, SIRPG, SPINT1, CSNK1G3, HAVCR2, IGSF6, KIT, TRPS1, GPR35, ACOT7, DYM, COTL1, MALT1, NLRP3, BCL2A1, NR4A2, PTGS2, KLRC4, NPL, CRTC3, TMEM131L, IFITM1, LTA4H, STK32C, STAP1, TBC1D4, NRM, HAUS8, ESAM, DTX1, STAT4, STK40, SLC6A13, EGR3, CLEC4A, ADAP1, CADM3, MS4A4A, MMP12, ISG15, TMPO, PTPN22, RRAD, SLC25A33, SASH1, ARHGAP6, LST1, GMNN, TMEM131, FLNB, RELB, SPECC1, DSCAM, NAV1, RGS1, MAFF, RGS12, LYSMD2, LTB, ACP5, TIPIN, FFAR2, LPCAT2, MCM6, GPR141, CYP4F8, FLVCR1
Column: Table2.xlsx-Supp_Fig_7F_Sulczewski_et_al-Unnamed_19

Genes (333): PPT1, MCTP1, BTLA, GLRX, GALNT7, FUCA1, MORN1, ARRB1, TMEFF1, MFSD6, RAB11FIP1, FZD1, SDAD1, VWF, SLC25A20, ATP2B1, RALA, CYB5R1, PIANP, XCR1, CBR3, HABP4, PHF11, FAM168A, SERPINB2, EPS8, ST3GAL5, PKIB, AIF1, DYNLT1, CKB, PIK3C2A, TGFBI, LIMA1, FRMD4B, NAAA, LAPTM4B, CYSTM1, UNC119B, ILDR1, S100A1, CD1D, NR4A2, FNDC7, C2CD2L, NCOA7, ARID3B, STBD1, ADORA3, CD300E, SYNE1, TIFAB, POLR1A, LRRC40, ITGA1, ASAP2, DPY19L1, MET, ALMS1, FNDC5, PMF1, TUBB6, STX17, EVL, GATM, GPR34, SERPINB6, BCL2A1, MT1F, TRIO, PDE1B, ARIH2, CXCL16, PRKAR2A, SHTN1, MLLT3, GCSAM, TREML4, SYNRG, PDIA5, MAP3K20, ATP2A2, RASGRP3, DNASE1L3, LARP1B, CPD, EEF1B2, PPFIBP2, PRELID2, APOL3, C8orf88, RALB, CLIC4, CD9, DKK3, CPQ, DOCK5, APOBR, GDPD5, RAB19, PROSER2, QPCT, EGR2, GPR4, STARD3NL, LTBP2, PRR5L, PSAP, EFHD2, OCSTAMP, TM6SF1, GALC, ADAM8, SERPINB9, PPEF2, LPAR6, SNX24, CAMK1D, HEPACAM2, HOMER2, PPFIBP1, EFR3A, MAN2B1, TSPAN33, CCSER1, GUSB, GOT1, PPT2, USP22, CENPV, ARHGAP18, CPEB2, CDK14, SLC67A1, EGR3, RGS2, SLC11A1, TSHZ1, WDFY4, APH1B, ITGA8, MTMR4, EXTL3, CNR2, TNFAIP2, CDC25A, DLGAP4, TBXAS1, CLEC9A, ZNF366, ECE1, SERPINB8, CD8A, ARHGAP31, PI4K2A, TBC1D9, PDLIM5, ADCY4, TRAFD1, TTC39A, ST6GAL1, AHR, SLCO3A1, GFPT1, SERPINF1, ITGAE, IGF2R, FBXO4, DYNLL2, PFKP, CD36, SLC16A6, SLC8B1, HK3, PTGIS, KLF3, TMEM131, VAV3, SNX8, PLBD1, IPCEF1, CD81, RTL8C, MINDY3, JDP2, ACOX3, FMNL2, PPA1, RAB11FIP4, ANPEP, TXNDC15, FGD6, ELAC2, LRRC3, PITPNM1, MYO9A, LACC1, PIK3CB, ARSB, ARHGAP42, PARP12, ZNF367, ACTN1, HTR7, LRRC1, CLEC4C, TIAM1, NAGA, SLC25A26, PRKAB2, ARL5B, LGALS3, EEFSEC, MRPL42, AGPAT3, DBN1, ENDOD1, PLEKHO2, OLFM1, UBFD1, TXN, CDC14A, HELLS, SMAGP, CASP6, FGL2, ARL6, HPS3, TTC7B, STK39, RBPJ, ITPRIPL2, SPINT1, TLR3, ATP6V0A2, SEMA4A, RAB7B, TMTC3, LPIN1, FNBP1, TXNDC16, FCHSD2, PDE8A, NUDT9, TM9SF2, ABCG2, CXCL9, EPB41, SLC4A7, CHSY1, SGMS1, MAP2K6, PID1, PLEKHA5, GYPC, HAVCR2, CST3, CD207, BATF3, CTDP1, ZDHHC23, OSBPL3, C1orf54, ADRB2, NR4A3, ARMC8, CHAC1, CD24, TRIM35, FLT1, SH3BP1, CIST1, MAP4K5, LYZ, IFNGR1, TTC39B, ZBTB46, TRABD2B, PYHIN1, PLCE1, FNIP2, MOSPD2, TSSC4, HSD17B11, LY75, ESYT2, SH3PXD2B, DAPK1, SNX22, LSR, ITPRIPL1, PDLIM7, ID2, PBX1, MS4A1, MPZL2, CLEC1B, P3H2, PLPP1, AKR1B10, ATOX1, DENND1B, PAK1, ZFYVE9, LIPA, ARPIN, INPP1, SIPA1L3, TRPM2, SDC3, RNF150, PPP1R12B, CADM1, GPR65, SLAMF8, GALNT10, MYOF, FAM149A, UBASH3B, SEMA4F, ACVRL1, PLCB4, PLIN2, ARAP1, NCK2, LRRK2, RNF144B, AP1S3, SYCP3, AFF1, HFE, CYB5A, CREG1
Column: Table2.xlsx-Supp_Fig_7F_Sulczewski_et_al-Unnamed_22

Genes (1677): CHST11, CAMKK2, ADAP2, CAVIN3, PSD3, DDHD2, DARS2, NQO2, B4GALT4, TG, APIP, SLC23A1, DST, CLIC2, GSAP, NFASC, RNF220, TMEM40, TUBA4A, DNPH1, PTGR1, SELENON, PLCXD2, FAM13A, EMG1, RHOB, CCDC170, STAT5A, GK5, PRKD2, HDAC3, ARL4A, EXTL3, MYB, PIK3CB, HNRNPLL, JAML, CSRP1, SPMIP11, DTD1, RP2, CD5, CCDC57, SNX21, NXF1, ITGA5, TXNIP, ACP5, TEX14, B3GNT3, TNFRSF1B, THBD, SNX20, DEPTOR, SLC38A12, C2orf72, NOTCH3, SEC61G, FGFR1, ADCY6, PRIM2, ADGRG1, PTPN22, DPYS, LY6E, TAP1, SOAT1, XPO4, PLA2G7, WARS1, NSMAF, JUNB, CD9, ARAP3, DOP1B, ZDHHC9, CNNM4, B3GNT2, CEP164, NCAPH, SLC16A10, U2AF1L4, RASGRP2, B3GLCT, GCSAM, TNFRSF1A, ITPRIPL1, TOP3B, XIRP2, P2RY6, SPRED1, ABHD11, SFMBT2, MS4A2, FADS3, ZFP62, CD1D, ALDH2, TTLL5, SLC29A1, AHR, ENHO, CAPG, ABCG1, CREB5, MED12L, OSBPL3, KCNQ5, ADGB, ZCCHC24, VARS2, TRAF4, NCAPG2, DENND5B, LPXN, EBI3, ST3GAL6, LOXL3, ALCAM, MOV10, TMEM144, NHSL1, GNPTAB, SLC2A6, KIAA0040, TMEM120B, PTPRCAP, GRK5, DPY19L3, ARHGEF10L, GPR68, LHPP, TLR3, INTS2, SPOCK2, ANGPTL1, DCLK1, PHACTR4, MAPK10, P2RY14, VOPP1, PRKX, KIAA0930, EPS8, CCDC28B, GNE, SETBP1, SLC37A2, CACNA1A, LPIN1, MCFD2, HLA-DOB, FAM43B, CCDC171, PRDX6, STX3, BCL2A1, IL6ST, KIF13A, KLF10, PHACTR2, BTBD3, TPD52, CDC42BPA, STMN1, GGCT, SYPL1, DTX4, NPC2, SPCS1, AQP3, SUFU, QSOX1, HAVCR2, VASP, DPP4, IFNAR2, PRKDC, SQOR, BCL11A, PYCARD, MZB1, TMEM268, SLC4A4, MMD, TTYH2, CD79A, RNF144B, LMAN1, TMTC2, STX6, HELLS, PLXDC2, APBB1IP, TM6SF1, RYBP, PLXNB2, KHDC4, SLAMF9, TCTN2, CCDC68, SGSM3, TASL, TLR9, CLPB, ZHX2, RFTN1, RSRP1, RHOH, RAB23, TGFBR3, TBC1D10C, NOVA1, RFC2, CD34, TNFAIP8, PPFIA2, POLR3B, VPREB1, GNA15, ATL1, HS6ST1, AKAP6, EEF2K, SHC3, SHTN1, PPM1M, PAQR5, PTPRK, LRRC8A, SERINC5, SPI1, GDPD5, MFNG, ZEB1, GRK4, TP53I11, GOLM1, TMCC3, ALG12, ZBTB7C, S100A4, ABLIM1, CCNG2, PARD3B, DRAM2, CEBPB, BEX4, ABR, SNTB2, SYNRG, SLC39A7, SPTBN1, TTC7B, CPED1, ANGEL1, MTSS2, FRMD4A, GRB10, ADGRA3, SLC15A4, MYO10, CUBN, GUCY1A1, PRKCE, SERHL2, TMEM35B, CREB3L2, TMEM65, DNAJB9, VASH2, LRRC18, RNF24, S100A10, TPST1, BTAF1, SND1, CRHBP, PLAAT3, ZNF318, ZYX, RBPJ, SURF4, SLC39A14, DNTTIP1, SKAP1, SKI, SERINC3, GUCY1B1, MDK, CEBPA, PCNX1, SYT14, NIBAN1, LPCAT2, TFEB, RUBCNL, NUMB, ATG16L1, TAX1BP3, SLAMF7, LGALS3BP, RAB7B, CCDC50, NOD1, F11R, CRYBG1, FNBP1L, OGFRL1, ACVRL1, MICALL1, SLC7A5, LAT2, FKBP11, SMPD2, KLF11, GADD45A, ITPK1, LIN37, KLHL8, MGST3, PPEF2, PELI1, BAIAP2, ORMDL3, ADAR, UTRN, SLC36A1, BCR, LRRFIP2, MROH1, CMKLR1, HSP90B1, ABTB1, DRC7, RGS10, XG, PAK1, UBALD2, QTMAN, CACNB4, TMEM273, GPSM2, PRR5L, SLC1A5, ZMYM5, DNM2, MYO1G, CDV3, GPR174, IGSF6, CDIP1, SPON2, LRIG1, LCP2, DEDD2, PHACTR1, AHCY, AFF3, DERL3, CXorf38, IRAK2, NIBAN3, SAP30BP, SLC37A3, CLIC4, IQCE, MED13L, DBNDD2, PADI2, KIAA1958, SMAD3, FCRLA, PRDX5, KLF12, OTULINL, SLC50A1, HMGCS1, COMMD10, ANXA6, BIN1, PCED1B, TRIM34, MLH3, SPECC1, ACSF3, ST3GAL5, RNF125, SORBS1, ADAM8, SMS, ADAMTS2, SULF1, XKR6, C1orf53, GCNT2, SGK3, EIF4E3, MRTFB, TRIM44, ZW10, FUNDC1, DSE, MARS1, NTN1, SYNGR2, DCUN1D5, ADORA3, SEC61A1, RAB11A, GALNT3, SLC22A15, IMMP2L, PPIF, CARM1, CTSD, WASF3, IQSEC1, C2CD2, AHRR, SERPINB1, TEC, ARHGAP26, SNX18, NRIP1, MFSD6, SLC38A5, EPB41L5, CTSS, RELT, ITPRID2, SCIMP, SIDT2, ALAD, ZDHHC23, MICU3, B4GALT5, SLC8A1, EPB41L2, CPNE3, DAPK1, GLIPR2, CD200R1, HYCC1, PKM, GABBR2, MYO1F, STX7, SDC1, SSX2IP, MFHAS1, TMEM131, NDC1, SHQ1, ADAM17, PDRG1, USP28, CDON, IDH3A, VSIG10, BCL6, TOR1B, ANKRD28, RAMP1, COL18A1, PLCG2, FSD1L, EIF2AK2, CYTH3, ADAMTSL4, RUBCN, KCNAB2, PAXIP1, MTHFD1L, NCF2, MGAT5, HMCES, ANXA1, ANPEP, URB1, ALDH18A1, CAPN10, STOM, BATF3, PDE4D, RAB30, PACC1, LRP12, MRC2, RIN3, CBFA2T2, TBC1D9, STK24, USP22, ARID3B, RASA3, TOX, NDFIP1, PPA1, UFL1, METTL26, MCU, COX6A2, ARPP21, UBE2O, TIPIN, TNS3, IL7R, CLCN6, EFHD2, SGK1, RASGRP4, PTH1R, FNDC3B, CXCR4, TMEM109, NFAM1, ZNF831, RETREG1, BCAT1, GSTO1, HDAC7, RBM12B, NAALADL1, SSR3, CHPT1, ANXA2, SAMTOR, SMARCAD1, GAS2, NAPSA, FADS2, BNIP3L, SLC35D4, FHL1, TUBB6, CLEC2B, SLC12A6, EXOC6B, MYO18A, SIPA1L3, PLEKHA7, KIT, PKP4, IL2RG, LGALS8, CD40, LPCAT3, PTPDC1, PPFIA4, TSPAN33, NEXN, FGR, MIMS2, CAND2, DCLRE1C, HS3ST1, NCOA7, ENAH, TRIM24, KIF13B, NFKBIA, CCDC85A, GAS7, PTGER4, TTYH1, BTD, CHST12, AAGAB, ZBTB16, NEGR1, ROBO2, HIP1R, SEPTIN5, CCDC117, TMEM223, PRDX2, GM2A, SEC63, BTG1, USP18, KIAA1217, SLC6A9, TBC1D8, ST6GALNAC4, ARHGAP21, FAM185A, HYOU1, UNC5C, ATP2B1, PHLPP1, HMGB2, ATG9A, DYNC1I1, CLEC7A, STX2, TRAM2, LY9, ERLEC1, FMNL3, EGFL8, DOCK10, VEGFB, TMEM214, GPD1L, PLA2G12A, RAB22A, SYK, UBN2, SEMA5A, DHRS11, DENND4A, IFNGR1, CD2AP, PDE7A, FLVCR1, ZFPM2, ARHGEF26, ABCA1, ITGB5, SLC8B1, STAMBPL1, TYMS, GPR34, SLC39A8, CD83, PIK3R5, CDCA7L, LAMP2, SCAMP3, LRRN2, RGS19, NIPSNAP3B, SEPTIN11, IGF2R, AFF2, ZNF667, BHLHA15, PPP1R14A, CD86, CXCR3, BLK, CD74, NEDD9, BIRC3, ATP13A3, MME, RND2, IPCEF1, BCAR3, ZC3H12D, SLC7A1, ABCA7, PSAP, ITGA1, IL27RA, TMEM150B, PDE8B, CACFD1, SLC27A3, MDFIC, DNAJC22, PLB1, ICAM1, SRPK2, DRAM1, KLF6, HDAC9, CTNNA3, DACH1, STEAP3, PBX4, FPGT, H2BC5, SLCO3A1, TBXA2R, RAB4A, RCC1, PKD1, TCF7L2, ASAP2, TMEM63A, NR3C2, ARHGAP10, TMPO, FABP5, CCDC186, NPR3, DACT1, MAP3K9, ATF3, RHEB, ARHGAP9, PPM1J, HELQ, DAAM1, PI4K2A, NRP2, UBA6, SRI, SNX16, PHTF1, CSGALNACT2, NAV3, MANF, MB21D2, F2R, LTBP1, HFM1, BEX1, KLF2, PSMB9, LMBRD2, RAB32, UPK3A, RAPGEF1, RCSD1, ERG28, LY75, MMP16, EFL1, BAIAP2L1, DUSP7, ATOSA, MCUB, RGCC, COQ2, SELENOI, TRAM1, IFIH1, SPTAN1, DNAAF9, VCL, FPGS, APPL2, RNH1, NIF3L1, POLD4, SASH1, PLEKHG5, PSTPIP2, ADAM28, ADRB2, NRBP2, MAML2, STT3A, TMEM209, GNAT3, OLFML2B, TCF4, CDK14, RALGPS2, SNX24, B4GALT1, ADAMTS6, FNDC3A, PLEKHO1, SEC24D, BTG2, TNFSF8, COQ8A, BAG3, OSGEPL1, TNFSF13B, ME1, NDRG2, FHIT, PLA2G4A, ATRNL1, FCHO2, PLEKHA5, ARID3A, KLF4, IL21R, PEAR1, UQCC5, ST6GALNAC3, FCER1A, TGFB1, ABCA6, GNAI1, RAP1GAP2, IL10RB, HIPK2, GABBR1, SIT1, GBF1, FRMPD4, ACER3, CLEC12A, DYRK2, PLPP1, SPCS2, TLE3, PXDN, MAGI2, TIFAB, HMOX2, SAMD9, DUSP10, OPTN, SRPRA, TNRC6C, VPS26B, DIP2C, KATNAL1, PIP4K2A, CHD9, TTC28, FASN, PLD1, CACNA2D4, RASA1, RNLS, PANK3, NPC1, NFKB1, RAB3IL1, LDAH, GRN, GNG12, DDR2, LIPA, LPGAT1, L3MBTL3, SAMHD1, C19orf38, SAMD12, LGALS1, MFAP2, CKS1B, PARVG, ZNF366, SMARCA4, DUSP5, CALM3, PTPRA, ATP6V1C1, TAF5L, PLGRKT, ABHD15, ABCA13, A4GALT, PECAM1, KDM2A, S100Z, CYRIA, GRAMD2B, DNAJC13, RFFL, SNX9, CYP2S1, S100A11, USO1, ADA2, OXR1, N4BP2L1, EHF, H2AC6, YBX3, TMEM42, NKG7, NFXL1, NOCT, ARPIN, SNX29, SEMA4B, CD207, SFMBT1, ZNF362, DNAI7, PEAK1, HTT, PPFIBP2, SVIL, ARNT, C5, MARCHF8, SYTL3, PACSIN1, SLC7A11, ZBED2, SMAD7, GPR155, MYO1E, DAGLB, FOXO1, TRIB1, ATF7IP2, FZD5, TTC7A, TMED2, ADAM19, NPTXR, SULF2, FRMD4B, CLEC1B, WHRN, ARL11, TMEM132A, ADCY9, PRKCQ, SNX7, DHRS9, PGLS, RNF121, ERO1B, C9orf78, PODXL2, STON2, ATF5, CDKN1A, HM13, EHD4, CYBB, ABL2, CTBP2, PITPNC1, INSYN2A, ECE1, ISOC1, SEC31A, AGTPBP1, PPP1R14B, CACNA1D, PPT2, STK39, DNASE1L3, TBXAS1, AMPD3, ZMYM2, DPP10, ITSN1, POU2F2, OXCT1, MTFR2, OAF, TSPAN12, CBX4, PKP2, SORBS3, E2F2, FMNL2, EIF2AK3, NR4A2, PLIN3, EPHB4, CSAD, KCNK5, DAPK2, CYSLTR1, NR4A1, RAB11FIP5, MAPKAPK2, CYTH4, WLS, RAC3, IGF2BP3, RAD17, GALNTL5, ABCB10, SAMD5, ZNF800, XBP1, MTERF2, ST6GAL1, CAMK4, LFNG, HLA-DRA, CDA, APMAP, ZDHHC4, PLXNA4, EML2, MGAT1, LMTK2, AHI1, EVL, OPHN1, TEX9, TIPE2, P2RY12, SELENOW, LRRIQ3, SOD1, MED8, JAZF1, RAB3C, FAM20C, STAM, GNPDA1, SCAPER, GORASP1, RNF152, CIITA, TNFRSF21, HSPB1, AKT3, ODF2, CASS4, EXPH5, RELL1, PNPO, SNX30, ASB1, SDC2, TMC8, METTL21A, GXYLT2, BNC2, PLA2R1, NCF4, CSRNP1, MBOAT1, DPYSL2, SLAMF8, ATP8A1, BID, CSF1R, PALS2, ERI1, PLEK, NINJ1, RHOQ, IKZF2, PIK3CG, SLC6A12, TBC1D9B, BNIP1, JDP2, PRR5, PHLPP2, PUS7, PIK3AP1, MPEG1, ITGB2, SMIM5, TBC1D4, MPP7, NLN, KLHL32, CFP, TET1, TMEM238, MMP25, TMSB10, COL19A1, NLRP3, CRYBG3, ST7, LZTFL1, ASNS, IL17RA, SCML2, GLCE, RBBP8, CD4, TMED3, IFI44L, DUSP12, EEIG1, TVP23A, SLC31A1, PRIMPOL, ARL8A, GAB1, ORC4, ATP13A2, TMEM80, MATCAP2, CD8B, CENPP, KCNA3, ERN1, SIK1, GNAZ, PLEKHO2, PDCD4, CYSLTR2, TMEM44, CD302, S100A6, PALM2AKAP2, ITCH, EDEM3, KLHL21, IRAK3, CST7, SNX22, CAPN2, NCEH1, LRMDA, SDF2L1, PCCB, SLC9A1, CD80, SERPINI1, ROR2, SLC44A2, SLC16A3, CFAP20DC, PER1, ADGRG5, DENND11, SHFL, CHI3L1, MRPS6, ZNF148, PDXP, SESTD1, PHEX, CRIM1, ZMYM1, VASH1, TTPAL, STK3, TGFBR2, ANKRD29, TXNDC11, VAT1, PBX3, TCF12, AFF1, CST3, RCAN3, TLR2, PNP, SYN1, MIGA1, SFXN3, IGSF8, LAMP1, SLC46A3, PHF2, NPM3, KNSTRN, SLC25A17, GCA, CASP1, MSH6, ELL, CALM2, PSTPIP1, TESPA1, SERPINB8, LY86, PHC1, DDIAS, PLXNB1, DEPDC7, MTFR1, CCSER1, RALA, MN1, REEP5, NFIL3, ARHGAP27, TSPAN13, CADM1, ESYT3, MED17, PLCB4, TIAM1, ANKRD37, FBXO48, IMPDH1, PTPRE, ANKZF1, FAS, PLEKHG3, UNC93B1, DNASE1L1, SPIB, HPS4, DOCK4, PITPNA, RRBP1, MSRB2, NRP1, LMNA, PLEKHA1, RHPN2, ACTG1, RABGAP1L, SSR1, TPM1, GLUD1, PXN, PGAP6, AMZ2, SEMA4D, CD84, CD300C, VPS8, SNX3, CHD7, SYNE2, RARA, SLC38A1, PIK3R6, FAM167A, ADAMTS12, PIK3C2B, PRRG4, FASTKD2, TTLL7, MCF2L2, EXT1, CEP112, KCP, JAK2, SESN2, NCOA1, TYROBP, CPT1A, MCOLN2, FGF11, TUBA1A, ARID5A, RHOC, TLE5, PRKN, SPATS2, IGF1R, EYA1, BEND7, ARRDC3, SLCO4C1, RXRA, RUNX2, DOK6, PLCD1, AKR1D1, RORA, SLC9A9, OSBPL11, TENT5C, FBXL17, TNFRSF11A, FUT8, TMEM156, RPS6KA2, DGKG, EPSTI1, MGP, GREB1L, ZNF704, KIF1B, EHD1, SH2D4B, PLIN2, RHOD, CD63, MTURN, TTC21B, RBM47, TBC1D2B, PTPRF, CDR2, ORMDL1, FLNB, ANGPT2, ENOSF1, PTCRA, CFAP92, KCTD9, CEP43, TMEM131L, BRI3BP, PALB2, THYN1, PDE4B, MRPL30, UST, MOB3B, GRAP2, SUSD3, GOT2, SHMT2, CACNA2D1, UBASH3B, MYO9A, CD244, ERP29, PLEKHA8, COMMD3, MLXIP, NCR1, TGFBI, CERS6, FAR2, FER, CORO7, SORBS2, BLM, NCS1, NIBAN2, RUNX3, CALHM6, CERT1, GSC, TXNDC5, MYBPC2, SIRAL2, RMND5A, FYN, MRPL44, MBP, XCL1, LIMK1, SEC24A, TMOD1, TMCO4, BSPRY, TOR3A, STAP1, DDX52, BRMS1L, VIM, ITM2C, RGS1, LGMN, ITK, ABCC1, ACSS3, CNR2, EPC2, CAMK1D, RECQL5, SAV1, CTSZ, DENND1B, SPC24, PHLDB3, USP24, JUP, PRKG1, SELL, CD164L2, CYFIP1, LDLRAD3, MCPH1, PTPRJ, PKIB, STIMATE, XKRX, PIM1, ACOT7, BAG2, CPPED1, CHST15, CFB, AQP11, OXLD1, GHDC, GPR157, P2RX5, RCVRN, PDLIM7, MGLL, RPN1, FOS, CEP192, MKNK1, IRF7, ATP5MC1, NPLOC4, ITGAM, C3, ZSWIM7, TLR4, B3GALNT1, GKAP1, GRAMD1B, IFTAP, ZNF16, SLC25A40, VGLL4, TMEM59, PRKAG2, TMEM86A, EPHA4, RUVBL1, SELENBP1, LYZ, CLNK, TCF3, ALG5, LTB, UBE2J1, SRP54, BCL2, ITSN2, FHL3, GMPR, MACROD2, INTS1, PRXL2A, HSPB6, GALNT7, LPCAT1, ABCC3, NALF2, DTX1, SAMSN1, TRAF1, CATSPERG, RASA2, CCDC66, PAG1, AIG1, RPN2, MAP4K3, RBPMS, PPP2R3A, PALD1, SLC33A1, GCNT1, FAM174A, PM20D2, PLVAP, SPINT2, ATP9A, ADAMTS14, NEBL, PLAUR, TANGO2, ARHGAP18, LZTS1, ITGAV, CECR2, RAB12, TMEM53, NADSYN1, RASAL2, ANKRD46, CD226, ACTN1, CYFIP2, GNA14, NCF1, DIPK2A, CTNND1, AP3M2, CYB561A3, MCCC1, PARVB, TDRD1, GNB5, NCKAP5, B4GALT6, CD93, ZDHHC21, MNDA, PPP1R12C, TLR7, CD200, COXFA4, STK38, PTCH1, TIMP1, USP6NL, RAMP2, SLC23A2, ARHGAP22, CHSY1, MBD5, SSH2, TNFRSF13C, RRP1B, ST18, FLOT2, CTTNBP2, TEX30, RAB33B, FYB1, ARSB, TMEM39A, SLC44A1, TMEM233, CDH2, CD38, MBOAT2, ABHD12, GPR35, GAB2, RAB11FIP4, GPRC5C, BLNK, MED7, ITGA2, ANXA4, AMMECR1, ISCU, NCLN, SPCS3, EPAS1, ABCA9, ETS1, KANK2, IRF8, PAM, ODC1, CDC42EP4, DOK1, INPP4A, MVB12B, CD300LB, IFNAR1, RHBDF2, DGKD, SPDYC, C1orf54, GPR31, DCBLD2, BACH2, TNS1, SEC61B, MXI1, TP53I13, IL13RA1, CARNMT1, NDRG4, WDR59, DHCR24, FCHSD2, CLIC5, ACTN4, HIPK3, SLC6A6, HTR4, DIS3L, SINHCAF, KLHL13, ENTREP1, GAL3ST4, B4GALT7, ZNRF1, EDEM2, FOSB, ATP6V0A1, DYNLL2, FBXW7, TRAK1, MXD3, NXN, TLCD4, ID2, PDE4A, ZDHHC14, ITPR1, IFI30, KSR1, GPR137B, ENTPD4, SRPRB, SLC7A7, GAPT, NDRG1, COBLL1, RAB14, SYTL1, ZFP30, GLB1, HMGA1, F5, ITGB7, SLA2, AOAH, NOTCH2, UXS1, RASGRP1, GMFG, SEMA4F, NLRC5, PRAM1, AREG, KLF9, FGD2, COL27A1, JMY, PNRC1, RPS6KA5, DYRK1B, PYGB, LRP8, BAZ2A, CHCHD5, MAN1C1, NFATC2, DNMBP, CTTNBP2NL, SUSD1, MSN, PHC2, FIG4, LHFPL6, ZC3H12C, ATXN1, DIPK1A, DNTT, RASAL1, SCARB2, SLAMF6, LRRC1, SLC30A7, FAM241A, WDFY4, CPNE4, MAPRE2, ZFYVE26, PPM1F, PTPRO, MX1, PKIG, DAGLA, UGCG, LDLRAD4, GLO1, PTAFR, C8orf34, LNPEP, TOM1L2, ATP8B4, NUDT16L1, APC2, CEBPD, RNF157, RGS2, CD58, PDE7B, ELOVL6, SLC2A13, ATP13A1, GFRA2, HDLBP, ADGRG3, ZNF652, AGO2, ZBTB46, PLXND1, MSI2, FAM43A, NRXN1, TNF, TNNI2, RNF150, EPS8L2, GALNT2, C2, CLN8, XCR1, DOCK1, LMO2, C5AR1, SLC1A4, NAPB, TAMALIN, CRELD2, PLBD1, USP46, NFATC1, LIN9, NRROS, FOXO3, INSR, YPEL2, CPEB2, CXXC5, CTSK, CD247, ALOX5AP, PTK2B, ATP6V0A2, RALGPS1, CNP, IPO4
Column: Table3.xlsx-Fig_4C_DEA_DC_subsets-Unnamed_6

Genes (145): GALNT7, DOCK4, FBXL17, SLC25A38, PDE8B, ARHGEF6, TP53I11, GRK5, FCER1A, SOD1, APLF, NOTCH2, ARL8A, TGFBR2, OSBPL10, NUMB, FRYL, GALNT2, IGF1R, ITGB5, AIF1, SLC24A4, RAB12, AFF1, EPHX2, SLCO4C1, UNC5C, RPS6KA5, RALGAPA1, TCF4, SPECC1, IQGAP2, CRYBG1, ATP2B1, YBX3, FRMPD4, FCRLA, ARHGAP15, NFKBIA, ZBTB7C, ANTXR2, CTSD, SLC12A9, VCL, CFP, GAB1, PLEKHA5, SMARCA4, KLF4, KLF12, TSPAN13, CD9, ZNF710, HIP1, ST6GAL1, MCCC1, NFKB1, TLE5, DIP2C, SREBF2, DOCK5, DAPK1, TMEM131L, ALCAM, CALM2, OTULINL, FADS3, FGD2, STAT5A, ZEB1, TSPAN3, RPRD1A, UVRAG, APBB1IP, PRKCB, SRPK2, PIK3AP1, RFTN1, PIP4K2A, S100A11, HIPK2, TAPBP, IKZF1, PAK1, SPATS2L, LAMP2, PIK3CD, IRAK2, ARHGAP24, DENND4A, PSAP, NDRG1, PPP3CA, AFF3, ARHGAP22, TGFBI, ST6GALNAC4, FMNL2, APBA1, IL17RA, PYCARD, FYB1, HDAC9, PLEKHM2, IRF8, GALNT1, RBPJ, DPP4, CSF2RB, HLA-DRA, GMFG, ITCH, RASA3, STOM, RALGPS2, TNFRSF1B, NCKAP5, RYBP, RAPGEF1, CD74, GRN, SULF1, CCDC50, PRKAG2, MRTFB, RABGAP1L, RAP1GAP2, TIMP1, RUNX2, DNMBP, LY86, SIPA1L3, MYO1F, ARHGAP10, ITSN1, SBF2, BLNK, PIK3CB, ZMYND11, CYFIP2, BEND7, ITGAM, CYRIA, PECAM1, CADM1
Column: Table3.xlsx-Fig_5B_DEA_c1_vs_c3_4-Unnamed_5

Genes (391): PPIB, LAMP1, TRERF1, NEDD9, KARS1, PDCD4, CD74, SINHCAF, TMEM131, JAML, TOP3B, SAMSN1, SYNGR2, FIG4, CCPG1, FBXW7, EVI5, ATP13A2, LPIN2, FMNL2, SULF1, RPN1, KIF13B, DENND5A, SLC12A6, RMND5A, IL17RA, TTLL7, ADAMTS12, JAK2, TESPA1, FCHSD2, COL19A1, STX12, JPT1, ANXA1, SLC15A4, DIPK1A, MSI2, S100A6, C9orf78, RYBP, RPS11, STK17B, ADAM19, CTSZ, P2RY14, SEC61G, GLCE, LAMP2, ANXA2, PITPNC1, FNDC3A, SLC9A7, SSH1, LRRK1, SNX8, MYL12A, GPX1, LAMTOR1, SERPINB1, TANK, HSP90B1, SLC4A4, XYLT1, IFI30, CCDC50, VIM, ARL8A, CCDC186, CTSD, PALS2, DNAJC13, NOTCH2, SYPL1, NDRG1, CYB561A3, SPTLC2, FCGRT, TSPO, DOCK11, TMEM39A, RTN4, SLC1A2, COMMD3, UNC93B1, ZNRF1, TGFB1, CORO1A, TMTC2, CAPG, PTPRA, AMMECR1, EPC2, PPP1CB, WDFY2, GABARAPL2, MROH1, LSP1, DNASE1L1, ACTG1, RPTOR, SEC61B, TRAM1, SNX29, RASA3, STX7, DOCK4, SMURF1, ARF6, BCL11A, PELI1, USP24, RABEP1, NCF4, CTSS, ASAP1, VAC14, SSR3, LBR, ANO6, EXTL3, STK38, HM13, SIPA1L3, APBB1IP, STAT5A, ATP8A1, TRIO, SLC46A3, GOLM1, MACROD2, IQGAP1, CNPY3, TGFBR3, TXNDC11, ABCB10, VGLL4, IFNGR2, GLIPR2, WDR1, SEC31A, MAN1A1, ERP29, MCOLN2, COQ2, IGF1R, DAPK1, DENND1B, RCSD1, SCPEP1, MED17, PLA2G7, OGFRL1, INSR, NDFIP1, SPI1, FYB1, PRDX5, TYROBP, AFF2, CD52, ANKRD28, PLBD1, CYTH3, FHL3, EDEM3, RHBDF2, ABR, ST6GALNAC4, SDHB, ZMIZ1, AGO2, DERL3, AKR1A1, TMEM109, ZNF362, YPEL2, LRRK2, RRBP1, HSPA5, PTK2B, F2R, NAV1, DNM2, COXFA4, ELL, COBLL1, KIF1B, EFHD2, SUFU, PLXNC1, DOCK1, CAP1, RABGAP1L, DOCK5, PSD3, PLCL2, SPCS1, MYL6, PRDX2, KDM7A, MGAT5, BAZ2A, PTPRK, CCSER1, UCP2, RAPGEF1, STOM, BTAF1, PGLS, RAB14, GALNT2, ZFYVE26, RPS6KA5, IFNAR2, RUNX2, GSN, SLC44A2, PDE3B, SEC63, FLNA, GRB2, GAB1, CORO7, ERN1, APLF, KDM2A, SELL, HMCES, CBX4, FER, TP53I11, MDFIC, RGS19, CDK14, S100A4, UBE2J1, EML4, IMMP2L, XPO4, LGALS1, COTL1, TCF4, CIITA, NFKB1, NCOR2, ADA2, CPEB2, DYNC1I1, SRGN, VCL, ITGB7, NPC2, MAML3, ESYT1, NPLOC4, NTN1, SPCS2, UNC5C, GPR155, PIK3CB, POU2F2, GNAT3, SPCS3, DENND5B, FCHO2, KLF3, APMAP, AFF1, MLXIP, RBPJ, TTC7A, PLCB2, REL, RBM47, ATP10D, LIN37, GNPTAB, SLC1A4, RAP1GAP2, MAPKAPK2, B4GALT1, SRPRA, CEP170, MYOF, NFATC3, TSPAN33, RARA, VPS8, DNMBP, PIKFYVE, PIP4K2A, RASAL2, LPGAT1, UNC119, TCF12, HLA-DRA, UTRN, CYTH4, ISCU, GAS7, ESYT2, ITGB2, INPP4A, GPI, PRXL2A, ARCN1, MAPRE2, GNAI2, SND1, SNAP23, NAV3, TMEM59, BNIP3L, GIMAP4, SCARB2, GALNT7, ADAM10, RPN2, TRIM24, DGKD, ST6GAL1, ITCH, MYO9A, SOD1, EIF4E3, TMX4, CST3, TXNIP, CCNG1, MYCBP2, SLC9A9, SPATS2, PKM, RHOH, OXCT1, ZFP36L2, PDIA6, MCCC1, LYST, TMED2, SERINC3, EMD, SNX9, EMP3, DSE, SLC7A1, TLR7, UST, PRKN, CSRP1, RHEB, MAP3K3, TMCC1, TMSB10, UGCG, ARHGAP30, CACNA1D, KLF6, CREB3L2, TMEM131L, CRTC3, CYTIP, GRK6, SEC61A1, FADS3, ATOSA, ELOVL5, CYB5R4, S100Z, PLCG2, PPP2R3A, LMBRD2, MSN, IFNAR1, ALDOA, SYK, SERINC5, DYNC1LI2, BLNK, GRK3, ATP6V1C1, SESN3, FRMPD4, ITM2C, PNRC1, SURF4, MCPH1, PPP1R14B, ATP13A3
Column: Table3.xlsx-Fig_5C_DEA_c2_vs_c3_4-Unnamed_5

Genes (90): SULF1, SPINT2, SYNGR2, HIP1, DIP2C, OSBPL11, ACTN1, FYB1, ATRNL1, PDCD4, HLA-DRA, APBB1IP, SSR1, SLC16A10, RUNX2, MAML3, FER, HDAC9, SLC25A38, P2RY14, RGCC, JAK2, S100A4, NAV3, DOCK10, CCDC50, BLNK, ATP2B4, RIN3, PTPRE, LAMP2, PLA2G7, PHACTR2, ST6GALNAC4, IQGAP2, SPATS2, KLF12, TESPA1, CTSD, LAT2, PSD3, MGAT5, SOD1, PPP2R3A, MAP3K5, SNX9, KIT, QSOX1, TBC1D8, SERPINB10, DGKD, CIITA, TBC1D1, SMC6, MYO5A, WDFY3, DSE, CSF2RB, TSPAN3, CRHBP, CAPN2, RFTN1, AQP3, PTPN1, CD74, BCL11A, MAGI2, KIF13A, TCF4, IRF8, SMARCAD1, TSPAN13, PCDHGA4, ITGB2, DNASE1L1, GALNT2, PIK3C2B, ITGB5, IL6ST, ANO6, TMCC3, C1orf54, LPP, ECM1, BID, MAN1A1, RALGPS2, UNC119, VCL, DAPK1
Column: Table3.xlsx-Fig_5D_DEA_c3_vs_c4-Unnamed_5

Paper: PMC12606228 (part 11 of 13)
